Paper: PMC11677089
Source: Rummagene, which extracts columns of genes from supplementary tables. Genes are given as human symbols even where the study used another organism, and not in the table's order.

Column: pharmaceuticals-17-01576.nxml-Table_1-Gene
Genes (5): ACAN COL2A1 COMP EEF1A1 SOX9
